Paper: PMC3581323
Gene lists read by software from the paper's tables and supplementary files (Rummagene). Names were converted to human gene symbols, whatever the organism studied; row order is not kept.

Column: v1.xml-Table_3-Gene
Genes (14): CTBP2, DAB2IP, EHBP1, HNF1B, ITGA6, JAZF1, LMTK2, MSMB, NKX3-1, PDLIM5, SLC22A3, TET2, THADA, TNRC6B
